Paper: PMC9157596
Gene lists read by software from the paper's tables and supplementary files (Rummagene). Names were converted to human gene symbols, whatever the organism studied; row order is not kept.

Column: Table_2.XLSX-Hoja1-ProbeLassoDMR_geneSymbol
Caption: algorithm (29) (a summary statistics of the differential methylation region analysis is available in **Supplementary Table 2**)  Click here for additional data file
Genes (141): ABAT ACBD4 ACSF3 ACTR1B ACY3 ALKBH8 ALOX12B ALX1 ALX4 ANKRD11 AP2B1 APC ARLN ATF6B BIK BMP7 BRD2 BRD9 CALCOCO1 CAST CHST8 CLIC1 COL11A2 COMMD9 COPZ1 CORO1B CRTAC1 CSPG4 CUTA DEF6 DHX16 DMKN DNAJC18 DPAGT1 DUSP6 EDNRB EHMT2 ENGASE ESR1 EVI5L EYA4 FGF12 FLAD1 FLOT1 GABBR1 GABRA5 GAS7 GNAS GNL1 GNMT GRHL3 GTF2H4 H1-1 HLA-E HOXA13 HS6ST2 HSD17B8 IFT46 IGFBP3 ISM1 ITIH5 KDM2A KLHL26 KRT222 L3MBTL1 LIN28A LMO3 LRFN5 MAP1LC3B2 MARCKS MCF2L MEIS1 MEIS2 MGMT MICA MKLN1 MTA1 MTUS2 NEU1 NEUROD1 NGDN PC PHB1 PITX2 PLXDC1 POF1B PPFIA2 PPP1R18 PPP2R2D PPP2R5D PPT2 PRRT1 PSMB8 RAET1L RGL2 RING1 RNF39 RPP21 RPP30 RPRM RPTOR SBNO2 SCAND3 SIX1 SLC1A3 SNRNP27 STAT4 SYNGAP1 TAP2 TAPBP TCF19 TFAP2A THBS2 TNXB TRIM15 TRIM26 TRIM27 TRIM31 TRIM39 TRIM56 TRIO TRIOBP TTC1 TUBB TYRO3 UBE2O UFC1 VARS1 VEPH1 VPS50 VPS52 VWA7 WDCP ZBTB12 ZBTB9 ZIC4 ZNF155 ZNF226 ZNF493 ZNF585A ZSCAN31
